Gene lists read by software from the paper's tables and supplementary files (Rummagene). Names were converted to human gene symbols, whatever the organism studied; row order is not kept.

Genes (27): EHF ELK3 ELK4 ELF5 ERG ETS2 ELF4 ELF2 SPI1 ERF ELF1 ETV2 ETV3 ETV6 ELK1 SPIC SPIB ETV1 ETV4 GABPA ELF3 ETV5 SPDEF ETS1 ETV7 FEV FLI1
Column: 41586_2024_7478_MOESM5_ESM.xlsx-I_Genes_for_functional_modules-Unnamed_1

Genes (51): FOXRED1 NDUFS5 MT-ND2 NDUFA13 MT-ND5 MT-ND3 MT-ND6 NDUFB3 NDUFS3 WDR93 NDUFA5 NDUFA3 NDUFB10 MT-ND1 NDUFB5 NDUFS6 NDUFB7 NDUFA1 NDUFS2 NDUFC2-KCTD14 NDUFA7 MT-ND4L NDUFB2 MT-ND4 NDUFAB1 NDUFB4 NDUFS4 NDUFB1 NDUFB11 NDUFAF1 COXFA4 NDUFA11 NDUFA8 NDUFA2 DMAC2 DMAC1 NDUFC2 NDUFB8 NDUFB6 NDUFC1 NDUFA12 NDUFS1 NDUFS7 NDUFV3 NDUFV1 NDUFA9 NDUFA10 NDUFV2 NDUFS8 NDUFB9 NDUFA6
Column: 41586_2024_7478_MOESM5_ESM.xlsx-I_Genes_for_functional_modules-Unnamed_2

Genes (14): UQCRB UQCRH CYC1 UQCRFS1 MT-CO1 BCS1L MT-CYB UQCRHL UQCRQ UQCRC2 UQCR11 UQCR10 UQCC3 UQCRC1
Column: 41586_2024_7478_MOESM5_ESM.xlsx-I_Genes_for_functional_modules-Unnamed_3

Genes (23): UQCRC2 COX6B1 COX4I2 COXFA4L2 COX7A1 MT-CO2 MT-CO1 COX7A2 COX6A1 COX7B COXFA4 COXFA4L3 COX8A COX4I1 UQCRFS1 COX7C COX7A2L COX5A MT-CO3 COX6C COX8C COX6A2 COX5B
Column: 41586_2024_7478_MOESM5_ESM.xlsx-I_Genes_for_functional_modules-Unnamed_4

Genes (117): AFG1L NDUFB10 UQCC3 ATP5PB NDUFA13 SDHC CYC1 COX8C NDUFS7 COX7A2L MSH2 NDUFA6 NDUFB3 NDUFAF1 UQCRB COA6 COX6B1 COX6B2 COX6C ATP5F1C NDUFS8 UQCRC2 MT-CO3 STOML2 COX6A2 ATP5F1E COX7A2 NDUFB8 NDUFS3 NDUFB9 COX5A NDUFB7 COQ9 NDUFA12 SDHD NDUFA11 NDUFAB1 SDHB SLC25A51 NDUFS1 UQCRC1 MT-CO2 ATP5PO NDUFV2 NDUFB11 UQCRFS1 NDUFA10 NDUFS4 UQCRQ ATP5PD NDUFB2 COX15 NDUFC1 MT-ND3 MT-ND6 COXFA4 NDUFB6 NIPSNAP2 SDHAF2 NDUFA3 MT-ND5 NDUFB5 MT-ND2 MT-ND1 TAFAZZIN NDUFC2-KCTD14 COX5B ATP5PF NDUFA5 UQCR10 ATP5MF UQCR11 ATP5ME ATP5F1D MT-ND4 NDUFC2 NDUFS5 ATP5F1A NDUFV3 NDUFS2 COX4I2 CHCHD10 COX7B2 MT-ND4L COX6A1 COX7A1 NDUFV1 BID MT-ATP6 SDHA NDUFA1 UQCRH COX7B MT-ATP8 MT-CYB UQCRHL NDUFB1 C2orf69 SNCA ATP5MG COX4I1 NDUFB4 FXN MT-CO1 COX8A NDUFA9 CYCS NDUFA8 DLD ATP5F1B DNAJC15 NDUFA2 NDUFS6 COX7C TEFM NDUFA7 DGUOK
Column: 41586_2024_7478_MOESM5_ESM.xlsx-I_Genes_for_functional_modules-Unnamed_5

Genes (422): DYNLT3 ZZZ3 CSAG1 DCUN1D5 FAM161A LEMD2 ARL8A ANXA11 MZT2A KATNBL1 MAP4 CENPV CHMP1B TUBB CHMP2A KIF11 CAPG IRAG2 PTP4A1 CRMP1 HSF1 RPS3 CEP63 MID1 ZNF207 UXT KATNAL2 KBTBD8 MAPRE1 DR1 NUBP2 ERCC2 PARP4 SGF29 SKA2 RMDN2 SIRT2 TPR DCTN1 FAM110A CXCR2 TRAPPC14 PINX1 KATNAL1 BOD1 CDK5RAP2 KIF2A CCAR2 TUBB2B RANGAP1 VPS4B TUBB3 CLTA MMS19 LATS1 EMD ENKD1 DCTN4 HDAC3 NUDC SPIN1 KNTC1 CLASP1 CDC14B AFG2B CEP95 POC1A FBF1 AKT1 SMC3 SPAG5 FBXO5 ODF2 HAUS8 ALMS1 NCOR1 TBL1XR1 BORA UBXN2B KIFC1 MAD1L1 DYNC1I1 KIF22 BCL2L10 CBX3 ZWILCH AAAS CDC25B NR3C1 MAP7D3 CSNK1D KIFAP3 RMDN1 MAP7D1 CEP44 MAPKBP1 CLTCL1 FMN2 CEP89 POLDIP2 CHMP7 PIN4 CHMP3 EVI5 SBDS GPSM2 CALM2 SAC3D1 TADA2A KAT5 PLK3 SPOUT1 MAPK14 DNAAF1 SPATA17 KASH5 BCCIP TADA3 CTTN SLC25A5 TUBB6 EML2 CD180 CTDP1 BBLN KIF3B TUBB4B TAF1D KIF18A NEK2 INVS CSNK1A1 NUMA1 SMC1A WDR5 KIF14 TERF1 CCDC69 CDK1 FLCN SKA1 ALPK1 DLGAP5 TPT1 ARHGEF2 SEPTIN1 PLEKHG6 NDE1 ACOT13 PTPN7 HEPACAM2 AGBL5 CHMP6 KPNA6 MICAL3 CHMP4A ABRAXAS2 ASPM ARL3 CDC14A SNCG CALM1 TUBB1 KIF2C TTC28 KNSTRN CEP162 TOPBP1 DYNLL1 BIRC5 MAP2K5 SEPTIN2 TPX2 RCC2 CDCA8 CKAP2L ATM NGRN NEDD1 CDC16 AURKB AURKA SPDL1 TRIM75 CUL3 ECT2 CHMP5 SPAST MAEA RSPH1 ARL2BP HNRNPU PKD2 NEK6 HAUS3 NUP85 RAB11FIP4 TUBB8 MAD2L1 MYH9 CHMP2B HAUS4 YPEL5 SPICE1 NPM1 PKP4 BRCC3 RALBP1 KIF16B DYNLT2B KIF20B DYNLT1 HAUS7 AFG2A SACK1D TBCCD1 CDC27 LIMK2 MAPK15 TBL1X EPB41 SPAG8 DCTN3 ARHGEF7 KIF4A TOPORS CIAO2B STAG1 MAP9 MAD2L1BP APP HMMR CAPN6 NUDCD2 DDX11 PYCR3 HAUS1 MAP1S USP44 DYNC2I1 INO80 CKAP5 RPS6KA2 PRC1 TMEM201 JTB MTCL1 NIN CEP19 CDC42 MBIP INPPL1 TTK PPP2CB DYNC1LI1 WRAP73 SEPTIN12 CBX1 CCDC57 LATS2 INCENP ATAT1 CEP85 KLHL21 SEPTIN6 POLB NUP62 KATNA1 TACC3 WDR62 MZT2B TBCK RGS14 TUBGCP6 PRPF19 CTNNB1 IK MISP NDEL1 GEM HSPA2 MAPRE2 CEP350 MAP10 CEP128 ZW10 PHLPP2 PKHD1 CIAO1 CHMP1A NSUN2 KAT2A AUNIP HAUS2 RASSF1 MAPK1 SLC34A1 EML4 NUSAP1 IKBKG FAM110C ANKFN1 CHAMP1 CHMP4C KIF18B KIF2B UMOD SGO1 ESPL1 KAT2B TMEM9 NEDD9 MAK NEK7 TUBGCP3 RAE1 KIF15 CETN1 CALM3 STAG2 MYF6 SHCBP1L TTL ODAM TRAT1 SKA3 KIF3A TUBGCP2 KIFC2 CEP104 DCDC1 ANAPC7 MTUS1 HASPIN EML1 GOLGA2 FRY KIF20A PAFAH1B1 CDC7 TUBG2 HAUS6 MAPRE3 SPECC1L SHCBP1 DCDC2 HSPB1 EML3 RIF1 PSRC1 PLK1 CYLD RMDN3 CCDC117 TUBB8B WDR73 NEIL2 RB1 TUBGCP4 BEX4 ARL8B CLASP2 CKAP2 CDC14C GIT1 TFDP2 TNKS CENPE POC1B WAPL CEP295 TTC23L E4F1 RTRAF LSM14A SEPTIN7 MZT1 RASSF10 CCSAP CDC20 KATNB1 BUB1B MAD2L2 ANKRD53 DIDO1 CLTC HNF4G TTLL12 PPP2CA CCNB1 CHMP4B KLHL22 TPPP RACGAP1 CDC6 CEP170 VPS4A YEATS2 OR2A4 PLK2 IQCB1 RAB11A TUBG1 CNTRL HAUS5 UNC119 TUBB2A STX1B EFHC1 CENPF SMC6 KLHL42 HECW2 RAD21 AURKC ANAPC5 TUBGCP5 CSPP1 TUBB4A DIAPH1 BIRC6 KIF23
Column: 41586_2024_7478_MOESM5_ESM.xlsx-I_Genes_for_functional_modules-Unnamed_6

Genes (613): RAD51 CDK3 RPS6 MAP4 E2F3 TRIM39 PTPN6 CETN2 KIF4A SETDB2 SIRT2 FBXW11 CDKN1A MELK NAA50 WAC SEPTIN6 CENPW CCNP NEK11 PPP2CB STAT5B CHMP1A BABAM1 PAX6 ZNF207 TRIP13 CTDP1 KIF20A CHFR POLA1 SMC3 ZPR1 EME2 NUDT15 CDK15 ARL3 ZFYVE19 VPS4B ABRAXAS1 TTN CDC25C PRC1 CUL5 NUP214 ATM IK ANKFN1 CKAP5 NPAT CENPA MDC1 CENPC TUBGCP4 EML4 BANF1 AURKA FBXO31 ID4 EDNRA SMC5 TUBA4B BUB1 SPATA17 SUN2 NRDE2 SKA3 STIL MAPRE1 CDCA5 MCM3 SKA1 RAD9B ARF1 WEE1 NFIA CEP250 ZNRD2 IER3 GPSM1 CEP192 PHF8 EXOC8 KIF11 TUBA3C WDR62 STMN1 CLIP1 NEK9 DNM2 TRIM71 CDT1 CUL2 CDK2 REEP4 EIF4EBP1 NEK2 KATNB1 PIDD1 KLF11 PLK1 FOXM1 CUL4A TENT4A EML3 BROX USP29 BLM CCNI NBN UBE2C INTS13 UNC119 HTT TUBAL3 DNA2 TUBB8B TK1 INSC CCNG1 NCAPH2 TBCD EME1 MYC NABP1 MRE11 CCDC57 PLK3 PIM2 POLE CCNO FZR1 CCNF RINT1 FAM110A MZT1 XPC PPP2R5C TIPIN SETMAR DCTN3 UBXN2B MAD1L1 EXOC1 PPP2R1A ZNF324 FOXO4 BIRC5 LPIN1 E2F6 TAOK1 STAG1 ANAPC2 NOLC1 GPR132 SPC25 FGF10 CCNA2 UBA3 PBX1 CUL1 PPP3CA APC ANKRD53 HDAC3 DYNLT1 ANAPC11 EIF4E RAD9A MITD1 VCPIP1 SMC2 MUS81 KLHDC8B TBCE PSMG2 KHDRBS1 CDC20 TUBG2 USP16 TP53 ENSA RTF2 KIFC1 USH1C DLGAP5 KNSTRN PTPRA DCTN1 TUBB GIGYF2 TUBG1 BUB3 CEP126 PPP2R2D CCND3 ZFYVE26 UBE2I PRICKLE1 CIT E2F2 PRAP1 WNT10B CCND2 WEE2 CHMP6 EXOC6 BUB1B DTL GPSM2 TUBGCP6 BACH1 CDKN1B CHMP2B TREX1 LIG1 DCTN2 TUBB3 ROCK1 RAD50 LSM14A MUC1 SPDL1 MASTL CDK14 PRKDC PPP5C NSL1 FOXN3 UBE2S CDKN3 ZWINT ITGB1 GOLGA2 ABRAXAS2 SIRT7 SPICE1 TUBB8 EML1 HOXA13 CCND1 ESPL1 RASA1 PRDM5 PLCB1 SUGT1 RHOC CUL3 GSPT1 NEUROG1 CENPI MDM2 SPRY2 KIF22 SBDS TUBB4B NEK6 CENPE TRIAP1 TUBGCP2 BRCA2 PCNT SDE2 USP8 EXOC2 MISP RHOU CCNB1 CRADD ZWILCH ARHGEF10 NDP PKHD1 CCNI2 PCNA TUBA1A TPR PINX1 TUBA3D MIS12 CUL4B CFL1 TUBA4A CHMP4C MAD2L1 BCCIP CHMP4B KIF3B CDC23 NUMA1 PAFAH1B1 NEDD1 MECP2 NUF2 CHMP2A CDC34 NUDC RMDN1 EXOC5 TAOK2 CCNJ RPL26 RFWD3 NCAPG TUBB2A CDK1 BRSK2 CENPT RGS14 VRK1 CLTCL1 MEN1 BECN1 TRIM36 MCM4 KIF25 SNX9 CHMP1B NABP2 CCNB3 EPS8 WRAP73 CDK5 SAPCD2 BRD4 DNMT3A CLSPN TTC19 RECQL5 AURKC TUBE1 KLHL22 PPP6C IQGAP3 CENPF PPP1R12A RB1 CCNG2 NDEL1 CNTROB ESRRB RAN KAT5 EXOC3 CCNY CHEK2 CKAP2 KIF2C BAP1 MCM2 RPA2 USP26 RHOA ACVR1B HUS1B TAOK3 CALM2 SMPD3 SON TAF10 CLASP1 RPS6KB1 KIF23 TUBA3E GML MAP10 TUBA1C ANKLE2 PSRC1 SPDYA NCAPH TACC1 TUBD1 E2F4 TUBB4A DYNC1H1 YEATS4 BARD1 GTSE1 CDK5RAP3 PPME1 REEP3 AKAP8L ATF2 RTEL1 ZW10 AKAP8 CHAMP1 KMT5A CTDNEP1 FBXL7 PPP2CA CDC25B BOD1 BBS4 SEH1L ABL1 CUL7 CHEK1 IQGAP2 MTA3 CCNJL CDC45 NES CLASP2 MAP1S TUBA8 KPNB1 DONSON SPAG5 ANLN USP37 PBRM1 AAAS NUP62 DBF4 KDM8 CCNE2 OFD1 NDE1 RCC1 FGF8 TUBB2B GINS1 SPRY1 FANCD2 INCENP KIF18B RRS1 LCMT1 DGKZ BRCC3 TFDP1 CIB1 EXOC4 MNAT1 VCP TPD52L1 CDC7 CHMP3 ANAPC1 TPX2 DCTN6 AZI2 EXOC7 PPM1D NCAPD2 PLK2 CDK6 CDK4 RAD21 PKMYT1 RBM38 MYH10 SPAST LATS1 KIFC2 CDK11A TACC2 TOPBP1 HUS1 GFI1 KIF14 RAB11A STK33 SKP2 ZNF830 TMOD3 TUBB6 TUBGCP3 NUP88 MSH2 TUBB1 CACUL1 CDC6 CALM1 CDK5RAP2 CENPH LZTS2 PHF13 VPS4A EXOC6B WDHD1 CDK18 KIF15 MRNIP NCAPG2 E2F7 HASPIN JTB ORC1 PDCD6IP SYF2 RHOB BRCA1 PML GEM NIPBL CAMK2A KIF18A INO80 ID2 ANK3 CCNB2 RACGAP1 MCPH1 CALM3 CCNA1 BCAT1 EFHC1 NFIB INTS3 TAF2 PRKCB AURKB CHMP4A BCL2 EZH2 BABAM2 NEK4 UIMC1 CEP55 CDC27 BTN2A2 TNKS NLE1 PBK TADA3 TTYH1 PRKCA NOP53 XRCC2 HINFP RBBP8 DIS3L2 SKA2 SPTBN1 E2F8 NEK3 FLNA LIPA MAP9 CHMP7 PIBF1 TACC3 MAD2L2 GJA1 KIF4B CDC14B RNF2 KNTC1 KIF2A BRSK1 RPS27L GINS3 CLTC ARPP19 SPC24 CKS2 TEX14 TUBA1B NAE1 ECT2 ENKD1 CCDC61 HGF CCNE1 NSFL1C TUBGCP5 CENPK NCAPD3 CASP2 CETN1 CKS1B MYBL1 MCM6 STAMBP CDCA8 WAPL POLDIP2 SMC1A PABIR1 RAB35 CDC25A MYBL2 CHMP5 ROCK2 SNX33 MYB SGO1 RTKN IQGAP1 DSN1 STAG2 CDK11B TTK RAD17 FBXL15 SNX18 SETD2 RAB6C INIP TICRR USP3 CDK17 ABCB1 SMC4 LATS2 NUSAP1 APP E2F1 CDK16 NDC80
Column: 41586_2024_7478_MOESM5_ESM.xlsx-I_Genes_for_functional_modules-Unnamed_7

Genes (466): SYNJ1 KIF21A TEKT2 CCT5 FBXW11 MTUS2 KATNA1 DNM1 DPYSL2 PRC1 SPAST KIFAP3 MISP NME7 POLB DCXR CFAP144 TUBB2B HAUS6 MAP4 MAP2 CCDC181 CPAP SKA1 EML6 STAU2 TUBA1B CFAP276 KIF3C CAMSAP2 CLTC MAP3K11 TBCC FEZ1 TTL PDE4DIP CSTPP1 SKA2 PYCARD KLC1 SNTB2 CHMP1B TPGS2 AURKA DPP9 ENKUR DCX STMN1 TUBGCP2 CDK5 CCT4 KIF26A CEP170 CCDC66 KLHL22 DNAL1 DISC1 CIMAP1D DNAH3 PSRC1 APC CHMP2B CHMP4B MAP7 CDK5RAP3 FAM161B DST TUBB4A CHMP6 TUBE1 WDR47 TPPP MTA1 PACRG CFAP126 INVS MAP1B TUBGCP6 DCTN2 FKBP4 KIF26B BCAS3 MX2 DYNLL2 SKA3 DNAH1 MAPRE3 KNSTRN TOGARAM1 CDK2AP2 KIF5B FAM161A CAMSAP1 KIF16B CRHBP NEK6 CSNK1D MX1 KLC3 PLK1 SAXO6 PARP4 TEKT4 TEKTIP1 TUBB8 ARL6 MAP1LC3B2 KIF7 CHMP4A ODF2 CLIP3 HNRNPU DVL1 RPGRIP1L TUBAL3 TUBA4B CLIP1 TUBB1 SPEF1 DYNC1H1 CHMP4C TPPP2 CYLD CFAP210 GRAMD2B SPACA9 CAMSAP3 AURKC ENKD1 FHDC1 GSK3A DYNLRB1 KATNB1 KIF19 SAA1 SLAIN1 PCNT CCT8 MAP1LC3A DYNC2LI1 STIM1 ZNF207 TPPP3 TTLL3 CALM1 DNAH11 NUDC DCDC2C RGS14 BAG2 FSD1 CEP57 SPAG6 HSPH1 CHMP1A REEP4 MAP6 GOLGA2 FAM110C FGF13 EIF3A KIF13A DNAH7 BICD1 RIBC2 KIF4A REEP1 TTLL13 RMDN3 CENPE BOD1 INCENP HOOK3 NCKAP5L SVIL HAUS7 NEK2 DLG1 RASSF1 MAP9 CKAP2 DCTN1 IFT70A KIF18B GAS2L2 CHMP3 TUBA1A KLC2 TTLL5 DYNC1I1 NINL KIF20B KIF1B AURKB NAV3 HAUS2 HOOK1 ASPM CLIP2 MAP1LC3C BCL2L11 DNM1L IQGAP2 TUBG1 KIF5A DNAH14 LRPPRC MNS1 INO80 TUBGCP4 HAUS4 KIF6 CDK5RAP2 KIF11 KIF17 TUBGCP5 MAP6D1 KCNAB2 TUBB4B NICN1 SHROOM2 CAPN6 SIRT2 ARHGEF2 CFAP95 EML3 DNAH6 KIF2A CYP2A6 EML1 DYNLT1 TPX2 KIF4B RP1 KIF12 DYNC2H1 DYNC1LI1 MAP1S TRPV4 DNAI2 TUBD1 RNF4 GTSE1 MATCAP1 ARL3 BIRC5 TUBGCP3 CLASP2 ABRAXAS2 TUBA8 JAKMIP1 EFHB NDEL1 TTLL4 TTLL1 LRRC49 KATNAL2 NIN TUBA3D CFAP96 KIFC1 DYNLRB2 KIF20A CEP170B CEP57L1 TUBA4A RASSF5 CCT3 NEK7 SHROOM3 CFAP206 HAUS1 CFAP52 TCP11L1 BAIAP2 CCT6A TPGS1 PTPN20 ARHGAP18 DNM3 TRIM54 KIFC3 TPT1 KIF25 EFHC2 TEKT1 KIF3B KLHL21 SPAG5 CEP162 RMDN2 SARM1 DYNC1I2 SCTR ROR2 KIF2C KIF22 SNPH KIF18A ARHGAP4 KIF14 CFAP20 ZWILCH LZTS2 GABARAP HAUS8 CASP1 MAPRE1 CFAP141 EFHC1 NAV1 KIF27 CFAP107 SRPRB TBCB PIERCE1 KIF23 ZW10 DNAI1 HAUS5 SHTN1 KIF24 KIFC2 MT3 SAXO1 HID1 RCC2 CDK1 TUBB DNAL4 TBCE DNAH5 SLAIN2 TTLL7 ARFGEF2 TBCA DNAH17 KNTC1 CUL3 CHMP7 CKAP5 HOOK2 WHAMM DNAH9 SHROOM1 NUMA1 KLC4 TBCD SPAG8 KATNAL1 MID2 DYRK1A TOGARAM2 PBXIP1 DNAH2 ATAT1 KIF9 TTLL8 AKNA CLASP1 TRIM63 RAB3D RMDN1 DYNC1LI2 PAFAH1B1 MAP1LC3B NDRG1 KIF1A TUBB3 TMEM214 CNP DNAH10 BBLN CALM3 REEP3 IQGAP1 REEP2 RASSF3 KIF5C TUBB2A CALM2 DNM2 APPBP2 CCT2 DCDC2B CCSAP HAUS3 MAP1A NDE1 KIF3A GAS2L3 TUBB6 MAP2K2 DRC4 EML5 GABARAPL1 GAS2L1 CFAP161 TUBA3C EML2 EML4 MAPT TEKT3 MTUS1 MAP10 DYNLT2 DYNLL1 SELENOS FIGN RACGAP1 KIF2B TUBG2 SERP1 SYBU MID1IP1 BEX4 TTLL9 DCDC2 ZNF804A SPAG17 FAM110A RAB11A NUSAP1 DYNLT3 CLIP4 KIF1C MACF1 PIERCE2 RUSC1 DNAH12 CHMP2A CCDC57 OPA1 TCP1 NCKAP5 TTLL11 RADIL KIF15 CSPP1 CFAP53 MEFV CFAP45 TTLL6 TUBA3E APC2 CLMP DNAH8 BCL10 TUBA1C MID1 CCT7 TRIM55 EMD TUBB8B SLC8A1 SPRY2 RP1L1 HDAC6 KIF13B CEP295 CHMP5 CIMIP2B KIF21B MAPRE2 DCDC1 SAXO2
Column: 41586_2024_7478_MOESM5_ESM.xlsx-I_Genes_for_functional_modules-Unnamed_8

Genes (366): RTRAF DDX5 RSRC1 SNRNP25 TIA1 CWF19L1 RBM24 WT1 PDCD7 SNRPC ZRANB2 PPIL3 USP49 SNRPN LSM10 IWS1 CLNS1A ZMAT5 ZC3H13 TSEN54 BUD31 SRSF8 LSM3 RBM5 ZNF326 DDX39A HNRNPA1L2 RBM11 BCAS2 YTHDC1 WBP4 SUPT6H FAM50A TSLIG2 RPUSD4 GEMIN5 NCBP1 ZPR1 THOC5 FRA10AC1 SYNCRIP AAR2 DDX23 RBM47 JMJD6 RNF113A PUS7 HTATSF1 RBFOX2 LSM5 ARL6IP4 CRNKL1 RBM8A DHX15 MBNL2 CWF19L2 RBMY1D RBMY1B XAB2 RRP1B EIF4A3 CLP1 EFTUD2 DHX35 SNW1 SNRPE PPWD1 PRPF38B SMU1 SRSF4 ACIN1 RP9 DDX39B SRSF12 MBNL1 RBM28 PRPF40B TFIP11 THOC1 PPIG PUS1 PQBP1 WDR77 CWC22 HNRNPR TRA2A RBM6 CELF1 DDX41 SNRPB2 RBM17 KHDC4 RBMXL3 RBMX SF3B1 RALY QKI PRPF19 SNRPA1 CWC15 CDK13 PTBP1 CELF4 SNRPB RBM20 TTF2 RBM15B RBM23 SRRM1 SF3B3 PRMT1 RNPS1 RBMXL2 ZNF830 BUD13 TSLIG3A SRSF1 VIRMA SF3A1 HNRNPA3 PRPF8 SRRM4 SUGP1 DDX47 IVNS1ABP TSLIG1 SNRPG KDM1A LSM8 SNRPD2 PUF60 PRPF6 CWC25 SNRPD3 METTL3 WBP11 CELF3 YJU2 DBR1 LUC7L3 LARP7 ALYREF PPP2CA ESS2 SF3B2 SNRNP27 TSSC4 ZCCHC8 ELAVL4 NONO NRDE2 USB1 SF3B6 SF1 ZMAT2 DDX20 MAGOHB THRAP3 RBM39 USP39 PRMT7 MTREX PSIP1 THOC3 THOC6 TXNL4A NCBP2 SRPK2 SNU13 RBM10 MFAP1 KHSRP DCPS PRMT5 SMNDC1 SON SRSF5 PPP2R1A LUC7L2 HNRNPH1 SCAF11 PAXBP1 CELF5 CTNNBL1 SREK1 NCBP2L FUS YJU2B SRSF2 TXNL4B HNRNPC SREK1IP1 RTCB SNRNP40 IK CACTIN CELF2 RBMY1F LSM4 PRKRIP1 DNAJC17 SNRNP35 TRA2B PPP4R2 RBM4B CLASRP GEMIN6 THOC2 METTL14 WDR83 PPIL1 FRG1 GEMIN8 CCAR2 YBX1 PPIH U2AF1L4 GPATCH1 LUC7L SYF2 RBM42 HSPA8 CWC27 HNRNPU RBMX2 ZRSR2 LGALS3 NOVA2 SFPQ DHX38 SF3B5 SF3A3 TCERG1 HNRNPF GEMIN2 CELF6 MAGOH SETX PTBP2 TSEN15 ARB2A ESRP1 AFF2 CIRSR RBM22 MBNL3 DHX9 SRRM2 RBMXL1 ISY1 SDE2 GEMIN4 LSM1 SFSWAP TAF15 SLU7 UBL5 STRAP RBFOX3 SNRNP200 ECD TRPT1 TGS1 NOL3 LSM2 SNRNP48 U2AF2 PPARGC1A RNF113B RBM38 RBM25 PRP4K RBM4 PRPF18 SRSF3 BRDT DDX1 GCFC2 FMR1 RRAGC PRPF4 CDC40 PRPF3 PRPF31 HNRNPA1 CDK12 PRPF39 PRPF40A ZCRB1 SNIP1 DDX17 UMOD CDC5L RSRP1 RBM19 RBM14 SCNM1 CASC3 PTBP3 SNRPD1 PNN SUGP2 SART3 TSLIG3B PABPC1 SAP18 RBM41 NSRP1 LSM7 SRPK3 SART1 HABP4 THOC7 GEMIN7 ARVCF DHX16 GPKOW AKAP17A PLRG1 ZNF638 RBFOX1 SNRPA HNRNPH3 TSEN2 HNRNPK SF3A2 TSEN34 PPP1R8 RBMY1E USP4 HNRNPM LSM6 CD2BP2 PHF5A AQR U2AF1 SRSF10 WTAP C9orf78 SRSF11 SRSF6 DHX8 SMN1 DDX46 COIL PPP1R9B ESRP2 HNRNPA2B1 SRPK1 RBMY1C MPHOSPH10 SRSF9 SNRPF ERN1 RBMY1A1 SRSF7 TARDBP SCAF1 SF3B4 C1QBP SNRNP70 PRPF38A NOVA1 PPIE AKAP8L RNPC3
Column: 41586_2024_7478_MOESM5_ESM.xlsx-I_Genes_for_functional_modules-Unnamed_9

Genes (17): GEMIN5 GEMIN8 GEMIN7 SNRPD1 GEMIN4 STRAP SNRPD2 GEMIN6 SNRPG SNRPB SNRPE SNRPD3 FMR1 SMN1 SNRPF GEMIN2 DDX20
Column: 41586_2024_7478_MOESM5_ESM.xlsx-I_Genes_for_functional_modules-Unnamed_10

Genes (220): RPL8 MRPL11 RPL34 RPS10 FAU DHX9 RPS3A RPS14 RPL7L1 MRPL4 LARP4B MRPS33 MRPS34 RPL24 RPS29 MRPS23 MRPS26 RPL13 MRPL42 RPS27A RPL27A RPS27L SRP68 MRPL35 MRPS11 RACK1 RPS24 RPS5 MRPS17 RPS20 MRPL36 IMP3 RPL26L1 MRPL10 MRPL33 RPL10 PNPT1 RPL10L DHX29 RPL12 SRBD1 MRPL23 B3GALT4 RPL23A MRPL24 MRPL27 MRPS31 RSL24D1 BTF3 MRPL38 DNAJC21 RPL14 MRPS22 RPLP1 MRPL12 MRPS30 RPS17 RPS15 MRPL17 RPS26 MRPL46 MRPS2 CHCHD1 MRPL20 MRPL45 RPS8 ZCCHC17 RPS28 MRPS28 EIF3H MRPL18 MRPL58 MRPL40 MRPS7 RPL17 UBA52 RRBP1 RPL38 SF1 MRPL30 MRPL39 MRPL55 NCK1 RPS18 RPS11 MRPL43 MT3 NR0B1 NUFIP2 RPL39 MRPL47 RPS12 MRPS18A MRPL53 RPS9 MRPL54 RPL3 MRPL15 EIF2D RPS21 MRPS27 ELAVL4 RPL36A RPL36AL MPV17L2 RPS23 PTCD3 CANX MRPL2 RPL41 APEX1 RPL15 MRPS15 EIF2A NSUN4 RPL26 RPS19 MRPS5 MRPL32 LARP1 DROSHA RPL23 RPSA RPL37 RPL39L MTG2 OAS1 MRPL28 MRPS16 MRPL9 MRPS10 RPL7A MRPS9 RPL10A MRPL44 RPL22L1 RPL7 APOD MRPL16 MRPS6 RPL9 RPL27 MRPS18C DDX3X RPL4 AURKAIP1 EIF2AK2 RPL18A ABCF1 RPL28 RPL29 MRPL19 MRPL22 FUBP3 RPL3L RPS4Y2 RPL6 DAP3 RPL18 RPS6 MRPS18B MRPL52 RPL36 SERP1 RPLP2 RPS25 MRPL48 MRPL3 MRPL41 MRPL21 RPSA2 MRPS21 MRPL1 MTERF4 RPL11 RPL35 RPL13A RPS13 RPL31 MRPS35 RPS7 MRPL14 RPL19 MRPS14 RPS15A RPL21 MRPL57 MRPL34 RPL37A RPL32 MTG1 RPLP0 LARP4 MRPS25 GADD45GIP1 RBM3 RPS2 MRPL37 RPL35A RPS16 GCN1 RPL5 MRPL13 EIF2AK4 MRPL50 RPS6KL1 RPS4Y1 NSUN3 RPS4X MCTS1 MRPS24 MRPS12 RPS27 MRPL51 RPL30 MRPL49 HSPA14 RPS3 RPL22 NDUFA7
Column: 41586_2024_7478_MOESM5_ESM.xlsx-I_Genes_for_functional_modules-Unnamed_11

Genes (292): DDX52 SART1 RPL10L DDX3X RPS17 CHD7 POP5 DIMT1 NOP58 WDR36 RPL7L1 METTL25B DDX47 UTP4 NOP16 PPAN RPS7 NIFK NSUN4 MRM1 UTP23 BRIX1 DDX51 BUD23 GNL3L KRR1 TSR2 RPL27 EXOSC9 ABCE1 MRPS7 YBEY MRPL36 SLX9 RPS27L RPS19 NOP2 SRFBP1 RRP1B MRM3 GTF3A RPL7A DDX21 DIS3 MPHOSPH6 FBL RPL10 RBIS RPL35 MRTO4 NOP9 NGRN MALSU1 MPHOSPH10 MRPL20 ERI1 MRPL22 PIH1D2 AIRIM RNASEL PAK1IP1 RRP12 KRI1 RPP25 RPSA NOLC1 NOL8 AFG2A C1D RRP8 RPS15 DKC1 TFB2M TFB1M RIOX2 RPS28 NGDN ISG20L2 CUL4B RPS25 SBDS HEATR3 LYAR GNL2 RPS5 FRG1 URB1 NSUN5 METTL15 WDR18 RBFA NAT10 WDR75 LSG1 EIF4A3 DDX27 EIF2A MRPS2 ZNHIT3 RPL6 NSUN3 MTG2 EXOSC2 RRP7A LTO1 FTSJ3 RIOK1 UTP6 GTPBP4 RPL5 TBL3 NUP88 RIOK3 WDR46 SDAD1 DDX18 XPO1 RPS6 DROSHA TSC1 FDXACB1 ABCF1 TRMT112 WDR55 NOC2L RPS21 PELP1 MRPS11 EIF6 NOL11 ESF1 RPP38 RPL26L1 RPL35A RBM34 WBP11 ERCC2 DCAF13 PIN4 AFG2B EMG1 NOL6 MPV17L2 NOL9 UTP20 WDR3 PIH1D1 DDX31 RAN UTP14A SURF6 POP7 GLUL METTL5 NAF1 DHX29 RPS24 DDX10 DDX49 RPS16 GTF2H5 MTERF3 RRP15 MTREX TRMT61B ISG20 VCX SNU13 WDR12 EXOSC8 XRN2 DHX30 ZCCHC4 METTL16 RRP9 NOP56 RPF1 RRN3 RPL38 RPS8 ZNF593 DDX56 UTP18 RPUSD2 NOM1 NPM3 CINP MTERF4 WDR74 RPL7 NMD3 PWP2 POP4 TSR1 XRCC5 EXOSC7 GRWD1 TSR3 RPS27 ZNHIT6 NSA2 SDE2 RIOK2 GAR1 IMP4 EBNA1BP2 MAK16 ZNF622 GTPBP10 PDCD11 NLE1 RPP30 NIP7 WDR43 UTP11 MYBBP1A TRMT2B ERI2 ERAL1 DDX17 RPL11 DDX28 CUL4A NOC4L RRP36 RPSA2 DDX54 BYSL RPL23A RPUSD1 FBLL1 IMP3 PA2G4 BOP1 NOP53 RPP40 RSL24D1 EXOSC4 TRAF7 TENT4B EXOSC6 MDN1 PWP1 PRKDC RRP1 ZNF658 NOB1 UTP3 RPLP0 NPM1 RPUSD4 RPS9 RRS1 NOP10 EXOSC1 LTV1 MRPL44 MRM2 UTP25 DHX37 UTP15 EXOSC5 LAS1L RPS14 NOL10 UTP14C NOP14 RPL14 RPF2 AATF EXOSC3 REXO4 URB2 BMS1 RPL26 HEATR1 EXOSC10 ABT1 C1QBP NHP2 FASTKD2 NVL TMA16 GEMIN4 METTL17 FAU SUV39H1 FCF1 ERI3 PES1 LSM6 RCL1
Column: 41586_2024_7478_MOESM5_ESM.xlsx-I_Genes_for_functional_modules-Unnamed_12

Genes (63): PSMB8 PSMD12 PSMD14 HSPB1 PSMB5 PSMA2 DNAJB2 USP14 PSMB11 PSMD7 PSME1 PSMC4 PSMB7 PSMF1 PSMD6 PSMB10 ECPAS PSMD8 UBR1 PSMD3 PSMC5 PSMD11 RAD23B PSMD2 UBQLN4 UBQLN1 VCP PSME3 PSMB3 PSMA7 PSMD13 PSMD10 PSMC1 RAD23A PSMA1 PSMD1 PSMA8 PSMB9 PRICKLE1 PSMD5 TXNL1 PSMA6 PSMC3 PAAF1 PSMD9 PSME2 ADRM1 PSMC6 ZFAND2A PSMB1 ZFAND2B UBE3A PSMA3 PSMB4 PSMD4 PSMA4 PSMC2 PSMB2 PSMA5 PSMB6 PSME4 UBE3C UCHL5
Column: 41586_2024_7478_MOESM5_ESM.xlsx-I_Genes_for_functional_modules-Unnamed_13

Genes (20): PSMF1 PSMB2 PSMB11 PSMB6 PSMB5 PSMA6 PSMB7 PSMA1 PSMB9 PSMB3 PSMB1 PSMA8 PSMA7 PSMA4 PSMA2 PSMA5 PSMB4 PSMB8 PSMA3 PSMB10
Column: 41586_2024_7478_MOESM5_ESM.xlsx-I_Genes_for_functional_modules-Unnamed_14

Genes (132): NOD2 PPEF2 TBCA STUB1 PTGES3L BAK1 DNAJA1 UBL4A APP TFRC DNAJC3 DNAJB12 CFTR PPID CDKN1B CALR SLC25A17 BIRC5 WRAP53 DNLZ NUP62 GRPEL2 TIMM44 HLA-B CTSC SYVN1 HSPA2 ATP7A METTL21A ERP29 CDC37L1 AHSA1 FNIP2 BAG6 SUGT1 ATP1A2 SDF2L1 ERN1 MAPT FICD CYP2E1 DNAJB9 HSPE1 PACRG CP DNAAF6 TTC4 GPR37 PRNP TP53 ATP1A3 DNAJB6 TERT BAG5 TBCC PFDN4 OGDH SPN TIMM10 TIMM9 ATP1A1 DNAJC1 FGF1 TSC1 DNAJC18 GET4 SACS ALB DRC9 CDC37 HSPA8 HSCB TBCD MVD HSPB6 DNAJA4 DNAJB8 TBCE GAK BAG2 HIKESHI DNAJB13 DNAJB5 SLC12A2 GRN DNAJA3 BAG4 DNAJB14 PGLYRP1 DNAJC8 GRPEL1 SNCA DNAJB2 BIRC2 GNB5 RPS3 PTGES3 PDPN STAU2 VWF LRP2 BAG3 DNAJB7 PRKN DNAJB1 ST13 RNF207 HSPA5 CLU DNAJA2 BAX DNAJC9 BAG1 HSPD1 USP13 CYP1A1 CDK1 FGB FNIP1 BIN1 AMFR SCARB2 HES1 HDAC8 CDC25A DNAJC2 PFDN6 DNAJC10 DNAJB4 PLG TSACC SOD1
Column: 41586_2024_7478_MOESM5_ESM.xlsx-I_Genes_for_functional_modules-Unnamed_15

Genes (115): GFRAL GPX1 MTOR PIK3CD AKR1C3 THPO HBEGF MAZ PIK3CA IAPP CASS4 FGFR1 INS PIK3CG P2RX4 CSF3 PARK7 ARFGEF1 XBP1 GDF15 F7 TSPYL5 RICTOR AXL MEIS3 NRG1 MYORG BAG4 OSM GATA3 RTN4 CHI3L1 F3 LIN28A PIK3CB CPNE1 CX3CL1 SRC PTPRJ TIPE3 C1QTNF12 F10 CD28 PTK2 ITGB1 SPRY2 NRXN1 LRP2 RET CCR7 P2RY12 IL26 PIK3R5 ITGB1BP1 PINK1 TCF7L2 HAX1 GCNT2 GAS6 TGFBR1 STOX1 ADAM8 RASD2 PDGFA FAM110C CCL3 EGFR STK3 MET FGF2 TXN C1QBP TGFB1 SEMA5A TNFSF11 TEK FERMT2 HIP1 TPBG HSP90AB1 CX3CR1 PHB1 ARRB2 EGF OSBPL8 INSR VEGFA HSP90AA1 CALCR APP MTDH IGF1R ANGPT1 MST1R AKR1C2 MYDGF VEGFB IGF2 TNF IGFBP5 HCLS1 HPSE MC1R THBS1 MYOC CCL19 ENG IL18 CCL21 MFHAS1 C1QTNF1 NTS ILK RAMP3 LEP
Column: 41586_2024_7478_MOESM5_ESM.xlsx-I_Genes_for_functional_modules-Unnamed_16

Genes (40): DAG1 XDH FLCN PHLPP1 CRYBA1 PHLDA3 OTUD3 PPP2CA RACK1 SFRP5 PLEKHA1 CAVIN3 DRD3 NHERF1 GPER1 NOP53 MSTN PKHD1 SH2B3 DRD2 BANK1 ARRB2 CIB1 PIK3CB HYAL2 PTEN MAGI2 TSC2 HLA-G DLG1 EPHA2 PPARA INPP5K MUL1 PTPRJ SIRT1 KLF4 LEMD2 PDCD6 DDIT3
Column: 41586_2024_7478_MOESM5_ESM.xlsx-I_Genes_for_functional_modules-Unnamed_17

Genes (154): ARG1 CILP SOX6 GDF5 TP53 ACVR1 ARRB2 STAT3 ZMIZ2 TGFB1 PDE2A COL1A1 ZFYVE9 MEF2C CRKL TGFBR1 PDCD5 PML COL3A1 SKI CITED1 ITGB5 HYAL2 SCX EID2 RUNX3 XCL1 ABL1 SRC CAV1 GDF9 LRRC32 CITED2 GDF10 FMOD DUSP22 ROCK1 ID1 MTMR4 GDF15 ITGB8 ADAM9 FSHB APPL1 WNT2 HPGD SMAD9 APAF1 FUT8 EPB41L5 NODAL MXRA5 MAP3K7 PARP1 SPI1 LTBP4 MSTN TGFB2 FGFR2 OVOL2 HDAC2 CLDN1 CX3CR1 COL1A2 SMAD5 SFRP1 ZYX TGFBR3 PAK2 COL4A2 JUN ZMIZ1 CDH5 ROCK2 PENK PTPRK FOS WNT4 DUSP15 SIRT1 TAB1 LPXN WFIKKN2 IGF1R TWSG1 ZFP36L2 SMAD7 LTBP2 ENG PXN PDGFA FNTA FYN CDKN2B USP9Y TGFB3 FERMT2 WNT10A MAPK7 FBN1 USP9X APOA1 ZFP36L1 ZEB1 WNT7A PDGFD FNDC4 TGFBR3L AMHR2 APPL2 LTBP3 DAB2 DLX1 MEN1 CLEC3B TGFBRAP1 ITGB1 HIPK2 USP15 YES1 BAMBI SOX5 BMPR1A WNT5A NRROS NLK PTK2 LEFTY1 TGFBR2 SMAD4 ITGB6 NR3C1 SKIL FOXH1 FURIN SMAD1 SOX9 GCNT2 PSG9 ZFHX3 WWOX SMAD2 STK16 SMAD6 CLDN5 PPM1A ANKRD1 EDN1 ACVRL1 PDE3A LIMS1 CRK SMAD3 PIAS2
Column: 41586_2024_7478_MOESM5_ESM.xlsx-I_Genes_for_functional_modules-Unnamed_18

Genes (19): HES1 HES4 HEY1 PTCRA JAG2 GATA2 GATA3 DLL4 DTX1 NOTCH1 NOTCH2 CDKN1A RUNX1 CCND1 JAG1 HES5 NOTCH4 HEY2 NOTCH3
Column: 41586_2024_7478_MOESM5_ESM.xlsx-I_Genes_for_functional_modules-Unnamed_19

Genes (47): FGF18 TNFRSF19 CDC25C JAG1 POU5F1 ID2 FN1 SNAI1 PLAUR GREM1 LEF1 MMP7 CLDN1 TCF4 CCND1 CACNA1G MYCBP MYC TNFRSF11B FGF9 FST MSL1 EDN1 AXIN2 CTLA4 TBX3 SOX17 TCF7 SOX2 FZD7 RUNX2 FOSL1 PPARD NOS2 VEGFA CD44 BMP4 LGR5 VCAN L1CAM MYCN CCN1 ISL1 MET JUN LBH BIRC5
Column: 41586_2024_7478_MOESM5_ESM.xlsx-I_Genes_for_functional_modules-Unnamed_20

Genes (307): ABCC1 SHTN1 ATP1B1 OAS3 TPM2 ABCA5 HOXA3 C1QTNF4 TSPYL2 PRAM1 MYCT1 CD244 IRF1 CRHBP BAALC PDGFA RACK1 F2RL1 PTPRD MAP3K8 MECOM LRRFIP1 RPS9 NPDC1 IRAK3 PIM3 PDE4B HTR1F TACC1 BSPRY NPM2 ATP2C1 H2AC25 CCDC171 GIMAP8 SELENOK RAPGEF3 PRSS57 FAM3C TCF7L2 PLOD2 MEF2C HLA-DRB1 CBX2 HSPE1-MOB4 ADGRA2 BEX2 TNFRSF1B HLA-E RHBDF1 TLCD5 TRIM66 CXCR4 ALDH1A1 SNX9 SPOCK3 GSTM5 WDR45B PDE4DIP SOCS2 HMGA2 UCHL1 BEX4 NR4A2 RPS24 NKAIN2 RPL26 IL12RB2 NDUFAF6 DRC11 PROCR CNKSR1 ACE ARMCX1 PABPC1 NLRP1 FANCD2OS RSL1D1 SEPSECS LDB2 EPB41L3 PRDM16 NSUN7 FXYD6 SULT1C4 TAMALIN HLF MMRN1 CCNH DDTL CDH7 GNAI1 LAPTM4B CD109 ELANE HLA-DPB1 ZNF521 HOXA10 C9orf43 NAMPT MSRB3 PTX3 RAMP2 DUSP1 GIMAP1 KRT8 ZFP36L2 COL5A1 CCNB1IP1 EZR ITGA9 ELMO1 USP36 CD74 SRGN ZNF331 GOLT1A BEX1 GATA3 THEMIS2 TM4SF1 CEBPB NACA IL18 ADGRG1 FBLN5 TARBP1 SOX8 DDIT4 HOXB6 SPP1 BST2 ZNF789 CHRDL1 ZBTB8A HLA-DRA TCEAL2 MT-ND5 HOXA7 SLC7A8 NRBP2 PREX2 AREG GADD45A GCSAML CHRM3 LPAR6 BAP1 PROM1 MT-ND2 ARPC5L RBPMS NRIP1 BTF3 TRIM27 HOXA9 HOPX CRYGD KRT18 KLHL3 TPD52L1 MPO SLC1A6 RAI14 RILPL2 EBPL SPINK2 EGFL7 ID3 PRTN3 EFNA1 FAM133A CARD16 GBP5 MEIS1 NYNRIN CDCA7 TM7SF3 RASSF9 SAMSN1 HOXB5 SPNS3 CYYR1 DYNLT5 TCEAL4 SPOCK2 SAMD13 CCDC42 PFN2 MLLT3 TAOK3 DYTN RFC4 PCBD1 PDE1A HOXA5 FGD5 ID1 ADGRG6 DUSP2 TFPI GUCY1A1 RIPK2 C3orf80 EOLA2 FARP1 SNX25 S100Z HSF5 SKAP1 BEX5 CD34 TIPIN PSTPIP1 TAF1D SNAP25 ROBO4 FBXW9 GIMAP7 EIF3D KAT6A HINT1 EEF2 FAM216A DPPA4 STAT5A APOL3 CLEC9A SYDE1 HOXB3 CD164 TSC22D1 EHD2 PRKCH HLA-DRB5 NFKBIA CCNY SMCHD1 ELN SLC8A3 TNFAIP2 MMP28 MAFF NR4A1 PCDH17 TMEM200A AZU1 CAVIN2 HLA-DPA1 GBP4 TMEM163 HLA-DMB CTSF NPR3 TSC22D3 PLS3 FOXO1 STYK1 NKX2-3 DLK1 TUBA4A PTPRC DSG2 FASTKD1 CALN1 PELI1 FOSL2 STAT1 TRIM22 ID2 NAP1L3 JAM2 PRKG2 SLC2A3 EIF3L CALCRL FTH1 CCDC175 C1QTNF1 ACOX2 DHRS12 AVP HLA-DQB1 SLC27A6 INPP4B HOXA6 HLA-DQA1 CDCP1 GPAT3 SAT1 MPZL2 RNF125 LIMCH1 JAML MAFG PTPRM HIF1A MFAP2 PPP1R13B RPL15 SYPL1 EMCN ARMCX2 TCF4 RANBP2 PPP1CB CYTL1
Column: 41586_2024_7478_MOESM5_ESM.xlsx-J_HSC_gene_lists_sources-Unnamed_4

Paper: PMC11168926 (part 1 of 2)
